Gene lists read by software from the paper's tables and supplementary files (Rummagene). Names were converted to human gene symbols, whatever the organism studied; row order is not kept.

Genes (17): ACBD5, AMBRA1, ATG9A, AUP1, CALCOCO1, LGALS8, MTOR, NBR1, PHB2, RETREG3, RTN3, SEC62, STX17, TMEM41B, VCP, VMP1, WAC
Column: fmicb-13-847588.nxml--Autophagy_protein
Caption: various proteomic screens, which could further explain the role of autophagy during virus infection (**Table 1**)  Protein–protein interaction (PPI) found between autophagy proteins and viral proteins from seven data sets (Coyaud et al., 2018; Scaturro et al., 2018; Shah et al., 2018; Li et al., 2019; Golubeva et al., 2020; Zeng et al., 2020)ACBD5AMBRA1ATG9ABNIP3 (NIP3)EI24 (EPG4)LGALS8MTORPHB2SQSTM1 (p62)STX17VCPWACAUP1FAM134CRTN3SEC62CALCOCO1NBR1VMP1TMEM41B

Paper: PMC8928165
